Paper: PMC4820705
Source: Rummagene, which extracts columns of genes from supplementary tables. Genes are given as human symbols even where the study used another organism, and not in the table's order.

Column: srep23932-s4.xls-Sheet1-Table_S8_List_of_up_and_down_regulated_fold_change_1_00_and_P-value_0_05_target_mRNAs
Caption: Supplementary Table S3
Genes (2276): A1CF, A2M, AACS, AADAC, AAGAB, AAK1, AAMDC, ABCA12, ABCA4, ABCB1, ABCC2, ABCC3, ABCC6, ABCD1, ABCF3, ABHD10, ABHD2, ABHD4, ABHD5, ABLIM1, ABLIM3, ACAA1, ACACA, ACADVL, ACAN, ACBD3, ACE2, ACKR5, ACO2, ACOT11, ACOT9, ACOX1, ACP2, ACP5, ACSF2, ACSL1, ACSL3, ACSL4, ACSL5, ACSM5, ACTB, ACTN1, ACTN4, ACTR1A, ACTR1B, ACY1, ADAM12, ADAM15, ADAM9, ADAMTS1, ADAMTS2, ADAMTSL2, ADAP1, ADAT1, ADCK2, ADCY1, ADCY3, ADCY6, ADCY7, ADGRF1, ADGRF5, ADGRG1, ADGRG6, ADH1C, ADIRF, ADM, ADORA1, ADORA2B, ADPGK, ADRB2, ADRM1, AGBL2, AGFG2, AGPAT2, AGR2, AGRN, AGT, AGTR1, AHI1, AHNAK, AHNAK2, AHR, AIRE, AK1, AK5, AKAP6, AKR1B10, AKR1C1, AKR1C2, AKR1C3, AKR7A2, AKR7A3, AKT1, AKTIP, ALAD, ALAS1, ALAS2, ALCAM, ALDH1A3, ALDH3A1, ALDH3A2, ALDH3B1, ALDH3B2, ALDOA, ALG12, ALG3, ALOX12B, ALOX15B, ALS2CL, AMACR, AMBP, AMDHD2, AMFR, AMOTL2, AMPD3, ANAPC13, ANG, ANGPTL2, ANKRD2, ANO10, ANO3, ANTKMT, ANXA1, ANXA11, ANXA13, ANXA2, ANXA3, ANXA4, ANXA5, ANXA7, ANXA8L1, ANXA9, AOPEP, AOX1, AP1B1, AP1G1, AP1M2, AP1S1, AP2S1, AP3D1, AP3S2, AP5Z1, APC2, APEH, APH1B, APLP2, APOBEC1, APOBEC3B, APOL1, APOL2, APOL6, APRT, AQP3, ARAP3, AREG, ARF1, ARF4, ARF5, ARF6, ARFGAP1, ARFGEF2, ARFIP2, ARHGAP1, ARHGAP10, ARHGAP12, ARHGAP26, ARHGAP29, ARHGAP35, ARHGAP5, ARHGDIA, ARHGEF10L, ARHGEF16, ARHGEF3, ARHGEF5, ARL1, ARL14, ARL2BP, ARL4A, ARL6IP5, ARMC9, ARNT2, ARPC1B, ARPC2, ARPC4, ARSA, ARSJ, ARVCF, ASAH1, ASAP2, ASAP3, ASB9, ASCC2, ASL, ASPH, ASPHD1, ASTE1, ATG2A, ATG3, ATG7, ATMIN, ATOSB, ATOX1, ATP10B, ATP11A, ATP13A2, ATP1B1, ATP2A2, ATP2C1, ATP2C2, ATP5F1E, ATP5MF, ATP5PD, ATP6AP1, ATP6AP2, ATP6V0C, ATP6V0D1, ATP6V0E1, ATP6V1A, ATP6V1B1, ATP6V1C1, ATP6V1D, ATP6V1E1, ATP9A, ATPAF2, ATXN1, AVPI1, AXL, AZGP1, AZU1, B3GNT3, B4GALNT1, B4GALT1, B4GALT4, B4GALT5, B4GALT7, B9D1, BABAM2, BACE1, BAD, BAG1, BAG3, BAIAP2, BAIAP2L2, BAIAP3, BAK1, BATF, BBLN, BCAM, BCAN, BCAP29, BCAP31, BCAR3, BCAS1, BCAS3, BCAT2, BCKDK, BCL2A1, BCL2L1, BCL2L13, BCL2L14, BCL2L2, BCL3, BCL7C, BDKRB1, BDNF, BEAN1, BECN1, BHLHE40, BIRC7, BLCAP, BLTP2, BLVRA, BLVRB, BMP1, BMP4, BOLA1, BPIFA1, BPNT2, BSPRY, BTC, BTD, C11orf24, C1GALT1, C1R, C1RL, C1S, C1orf116, C2, C2orf72, C3orf52, C4A, C4BPB, C5AR1, C5orf15, C6orf15, C6orf47, CA12, CA2, CABP1, CABYR, CACFD1, CACNA1D, CACNA2D3, CACNG4, CALCOCO1, CALD1, CALM3, CALML4, CALML5, CALU, CAMK2G, CAMK2N1, CAMKK2, CANT1, CANX, CAPG, CAPN1, CAPN2, CAPN3, CAPN5, CAPNS1, CAPZA2, CAPZB, CARD10, CARMIL1, CASKIN2, CASP1, CASP4, CAST, CAT, CAVIN1, CAVIN3, CBLC, CBR1, CBR3, CBX7, CBY1, CC2D1A, CCDC154, CCDC198, CCDC93, CCL5, CCN1, CCN2, CCN4, CCN6, CCNE1, CCNO, CCPG1, CCR1, CCSER2, CD14, CD151, CD2BP2, CD44, CD47, CD55, CD59, CD63, CD68, CD9, CDA, CDC14B, CDC42BPA, CDC42EP3, CDC42EP4, CDC50A, CDC50B, CDCP1, CDH1, CDH13, CDH15, CDH16, CDH17, CDH18, CDH2, CDH3, CDIPT, CDK12, CDK16, CDKN1A, CDR2L, CDS1, CDX1, CEACAM1, CEBPA, CEBPD, CELSR1, CELSR3, CEMIP, CEMIP2, CEND1, CEP170B, CEP55, CEP70, CES2, CETN2, CFB, CFI, CFL1, CFLAR, CHI3L1, CHIT1, CHMP1A, CHMP2A, CHMP2B, CHMP6, CHODL, CHP2, CHPF, CHPF2, CHRD, CHRNA3, CHST3, CHST6, CIB1, CISD1, CKLF, CKMT1B, CLCF1, CLCN7, CLDN14, CLDN3, CLDN4, CLDN7, CLDN8, CLDN9, CLEC16A, CLIC1, CLIC3, CLIC5, CLIP1, CLIP4, CLN3, CLN5, CLN8, CLOCK, CLPTM1, CLSTN1, CLTB, CLTCL1, CLU, CMC2, CMC4, CMTM6, CNGA1, CNGB1, CNKSR1, CNP, COA1, COASY, COBL, COBLL1, COG4, COL13A1, COL14A1, COL15A1, COL4A5, COL6A1, COL9A2, COLEC11, COLGALT1, COMP, COMT, COPB2, COPE, COPG1, COPS7A, COPZ2, COQ10B, COQ2, CORO1C, COX17, COX5B, COX6B1, CPA4, CPD, CPLANE2, CPM, CPN1, CPNE3, CPQ, CRAT, CREB3, CREB3L1, CRELD2, CRH, CRIM1, CRISP3, CRISPLD2, CRLF2, CROT, CRYAB, CRYBG3, CRYL1, CSF2, CSGALNACT1, CSNK1A1, CSNK1D, CSNK1E, CST3, CST7, CSTA, CSTB, CT55, CTDSPL, CTIF, CTNNA1, CTNNBIP1, CTNND1, CTSA, CTSB, CTSD, CTSF, CTSH, CTSL, CTSO, CTSZ, CTTN, CUEDC1, CX3CL1, CXCL2, CXCL3, CXCL8, CYB561, CYB561D2, CYB5B, CYB5R1, CYB5R2, CYB5R3, CYBRD1, CYLD, CYP1A1, CYP1B1, CYP27A1, CYP2B6, CYP4B1, CYP4F11, CYP4F12, CYP4F2, CYP4F3, CYP51A1, CYREN, CYRIB, CYTH3, DAB2, DACH1, DAD1, DAG1, DAP, DBH, DBI, DBNDD1, DCAF11, DCBLD2, DCN, DCTD, DCUN1D4, DDOST, DDR1, DDX60, DECR2, DENND2A, DENND2B, DEPTOR, DERL1, DESI1, DEXI, DGCR2, DGKG, DHCR24, DHCR7, DHRS1, DHRS11, DHRS12, DHRS3, DHRS4, DHRS7, DHX58, DIAPH1, DIO2, DKK1, DKK3, DKKL1, DLG5, DLGAP4, DNAJB12, DNAJB6, DNAJC13, DNAJC22, DNAJC25-GNG10, DNAJC3, DNASE1, DNASE1L1, DNASE1L2, DNPEP, DOCK5, DOCK9, DOK4, DOP1B, DPM3, DPP4, DRAM1, DRC4, DSC2, DSC3, DSG2, DSP, DST, DTX2, DTX4, DUSP1, DUSP14, DUSP3, DUSP4, DUSP5, DUSP8, DVL3, DYNC1H1, DYNC1LI2, DYNLT1, DYSF, ECE1, ECHDC2, ECHS1, ECI1, ECM1, EDAR, EDEM2, EDN1, EEA1, EEF2KMT, EEIG1, EFCAB11, EFCAB14, EFEMP1, EFHD2, EFNA1, EFNB2, EFR3A, EGFL6, EGFR, EGR1, EHBP1, EHD1, EHD2, EHF, EIF4G1, ELANE, ELF3, ELF4, ELF5, ELL2, ELMO3, ELOB, ELOVL1, EMC3, EML2, EMP1, EMP2, ENC1, ENDOD1, ENDOG, ENPP2, ENTPD5, ENTPD6, EPAS1, EPB41L1, EPB41L4A, EPB41L4B, EPCAM, EPHA2, EPHB2, EPHX1, EPN2, EPN3, EPPK1, EPS8, EPS8L1, EPS8L2, ERAP1, ERBB2, ERBB3, ERCC2, ERCC6, EREG, ERG28, ERO1A, ERP44, ESRP2, ESRRA, ESYT1, ETF1, ETFB, ETHE1, ETNK2, EVPL, EXOC3, EXOC7, EXPH5, EXT2, EZR, F11, F11R, F12, F2RL1, F3, F5, F7, F8, FA2H, FAAH, FABP1, FABP4, FAF2, FAH, FAHD2A, FAIM2, FAM107A, FAM111A, FAM114A1, FAM120A, FAM131A, FAM149A, FAM163A, FAM3A, FAM3C, FASTK, FAT1, FAT2, FAXDC2, FBN1, FBP1, FBXL18, FBXL6, FBXO2, FBXO31, FBXW4, FDPS, FECH, FEZ2, FGA, FGF1, FGF2, FGF20, FGF5, FGFBP1, FGFR4, FGL1, FGL2, FHL2, FICD, FIS1, FKBP15, FKBP2, FKBP9, FLII, FLNA, FLNB, FLOT1, FLOT2, FLRT3, FLT3LG, FLVCR2, FMOD, FNDC3B, FOLR1, FOLR3, FOSB, FOSL1, FOSL2, FOXA1, FOXC1, FOXJ1, FOXJ2, FOXK2, FOXN1, FRMPD4, FTH1, FTO, FUCA1, FURIN, FUT2, FUT3, FUT6, FXYD3, FYCO1, G6PC3, G6PD, GAA, GABARAPL2, GADD45A, GADD45B, GALE, GALNS, GALNT12, GALNT3, GALNT6, GAN, GAS2L1, GAS6, GASK1B, GATA3, GATAD1, GBA1, GBE1, GBF1, GBP1, GBP2, GCA, GCLM, GCNT2, GCNT3, GDF15, GDF5, GDPD3, GEM, GFER, GFRA1, GFUS, GGA3, GGT1, GHR, GIPC1, GJB1, GJB3, GK, GLA, GLB1, GLB1L, GLIPR1, GLTP, GM2A, GMPPA, GMPPB, GNA11, GNA12, GNG12, GNPDA1, GNPTAB, GNS, GOLGA1, GOLGA2, GOLGA3, GOLGB1, GOLIM4, GORASP1, GOSR2, GOT2, GPAA1, GPC1, GPC5, GPD2, GPN2, GPNMB, GPR107, GPR135, GPR143, GPR35, GPR87, GPRC5A, GPRC5C, GPX2, GPX3, GRAMD1C, GRAMD2B, GRB7, GRHL2, GRINA, GRN, GSAP, GSDMD, GSDME, GSK3B, GSN, GSPT1, GSS, GSTA2, GSTK1, GSTT1, GSTT2, GUCY2C, GUK1, GULP1, GYG1, GZMB, H1-1, H2AB2, HABP4, HACD2, HAGH, HAND1, HARS2, HCFC1R1, HDAC11, HDHD3, HEBP2, HECTD3, HEG1, HERC6, HES2, HEXA, HEXB, HFE, HGD, HGH1, HHAT, HIF1A, HIF1AN, HIGD2A, HIPK2, HIVEP2, HK1, HK3, HLA-A, HLA-B, HLA-C, HLA-DQA1, HLA-DQB1, HLA-E, HLA-F, HLA-G, HMG20B, HMGCL, HMGCS2, HMOX1, HMOX2, HNF4A, HOMER3, HOOK2, HOPX, HOXB3, HOXB6, HPCAL1, HPGD, HPN, HPSE, HRH1, HS1BP3, HS3ST1, HSBP1, HSD11B2, HSD17B1, HSD17B3, HSF4, HSPA1L, HSPB8, HSPG2, HTATIP2, HTRA1, HYAL2, ICA1, ICMT, ICOSLG, IDI1, IDS, IER3, IFI27, IFI30, IFI35, IFI6, IFIH1, IFIT1, IFNAR1, IFT20, IFT27, IGF2, IGF2R, IGFBP3, IGFBP4, IGFBP6, IGFBP7, IKBKG, IL10RB, IL11, IL13RA1, IL13RA2, IL15, IL15RA, IL17RA, IL17RC, IL18, IL18R1, IL1R1, IL1R2, IL1RAPL1, IL1RN, IL22RA1, IL24, IL4R, IL6R, IL6ST, ILRUN, IMPA2, INAVA, INF2, INHBB, INPP4B, INPP5A, INPP5K, INSIG1, INSL4, IQGAP1, IQSEC2, IRAK1, IRF9, ISG15, ISG20, ISOC2, ITFG1, ITGA2, ITGA3, ITGA6, ITGAV, ITGB1, ITGB1BP1, ITGB4, ITGB5, ITGB8, ITGBL1, ITPK1, ITPKA, ITPKC, ITPR3, IVD, JADE2, JAG1, JOSD1, JUN, JUNB, KATNIP, KAZALD1, KCMF1, KCNK1, KCNN2, KCNN4, KCNQ1, KCTD12, KCTD14, KCTD5, KDELR2, KDELR3, KHNYN, KIAA0319, KIAA0319L, KIAA0513, KIAA0930, KIAA1755, KIF13B, KIF1C, KIF3B, KIF5B, KIR2DL1, KITLG, KLF4, KLF5, KLF6, KLF7, KLF9, KLHL36, KLK1, KLK10, KLK11, KLK2, KLK3, KLK6, KLK7, KLK8, KPNA1, KRT13, KRT14, KRT15, KRT16, KRT18, KRT19, KRT20, KRT23, KRT34, KRT4, KRT7, KRT8, KRT81, KRT86, KYNU, L1CAM, LACTB2, LAD1, LAMA2, LAMA3, LAMA4, LAMA5, LAMB2, LAMB3, LAMC1, LAMC3, LAMP1, LAMP2, LASP1, LCAT, LCN2, LDLR, LDLRAP1, LDOC1, LEPROT, LGALS1, LGALS2, LGALS3, LGALS4, LGMN, LHFPL2, LHX6, LIF, LIMA1, LIMS1, LIMS3, LIPA, LITAF, LLGL2, LMAN2, LMF2, LMNA, LMO7, LONRF3, LPCAT4, LPP, LRP10, LRPAP1, LRRC1, LRRC20, LRRC23, LRRC31, LRRC36, LRRC59, LRRC8E, LRRFIP2, LSR, LTA, LTBP2, LTBP3, LTBR, LUM, LXN, LY6D, LY6E, LY6G6C, LYPD3, LYST, LZTR1, M6PR, MAB21L4, MACROH2A1, MAFF, MAGEA10, MAGEA4, MAGI2, MAL, MALL, MAN1A1, MAN1A2, MAN1B1, MAN1C1, MANBA, MAOA, MAOB, MAP2, MAP2K3, MAP3K11, MAP3K14, MAP3K20, MAP3K6, MAP3K9, MAP4, MAP7, MAPK11, MAPK13, MAPK9, MAPKAP1, MAPRE3, MARCHF2, MARCKS, MAST2, MAST4, MBD2, MBOAT7, MBP, MBTPS1, MC1R, MCAM, MCCC2, MCF2L, MCFD2, MCL1, MEAK7, MECOM, MED15, MEGF6, MEGF9, MELTF, MEOX2, MET, METRN, MFAP5, MFSD1, MFSD12, MFSD6, MGAM, MGAT1, MGAT4B, MGLL, MGRN1, MGST2, MIA, MIA2, MICA, MICAL1, MICAL2, MICALL1, MICU1, MID1, MID2, MINK1, MIPEP, MISP, MITF, MKNK1, MKNK2, MKRN1, MLANA, MLEC, MLPH, MLYCD, MMP14, MMP15, MMP16, MMP28, MMP7, MMRN2, MOCOS, MOCS1, MOGS, MON1B, MOSPD1, MOXD1, MPG, MPO, MPP3, MPPE1, MPZL1, MPZL2, MR1, MRPL33, MRPL40, MRPS12, MSLN, MSMO1, MSRB1, MSRB2, MST1, MST1R, MT1E, MT1H, MT1HL1, MT1X, MT2A, MTARC2, MTCP1, MTHFS, MTUS1, MUC1, MUL1, MVK, MVP, MX1, MXD4, MYBL1, MYDGF, MYH14, MYH9, MYL10, MYL12B, MYL6, MYO18A, MYO1A, MYO1B, MYO1C, MYO1D, MYO1E, MYO5C, MYO6, MYO7A, MYOF, MYOZ2, NAA60, NADSYN1, NAGA, NAGK, NAGLU, NAGPA, NAMPT, NANS, NAPA, NAV3, NBL1, NBR1, NCF2, NCK2, NCOA4, NCSTN, NDE1, NDFIP1, NDP, NDRG1, NDRG4, NDST1, NDUFA2, NDUFA8, NDUFB1, NDUFB2, NDUFB4, NDUFS6, NEBL, NEDD4L, NEK11, NENF, NEU1, NF2, NFASC, NFAT5, NFIX, NFS1, NGF, NHERF1, NID1, NINJ1, NIPAL3, NIT2, NLRX1, NMB, NMRK1, NMT1, NMT2, NMU, NNMT, NOD2, NOL3, NOS3, NOX1, NPAS2, NPC1, NPC2, NPEPL1, NPEPPS, NPLOC4, NPPA, NPR1, NPR2, NQO1, NR1D1, NR1I2, NR2F1, NR2F6, NR3C2, NR4A1, NR4A2, NRG1, NRP1, NRP2, NRXN3, NSDHL, NT5E, NTRK2, NUCB1, NUDT13, NUDT18, NUPR1, OAS1, OAS2, OAT, OAZ3, OCEL1, OGDH, OGFOD3, OGFRL1, OLFM4, OLFML2B, OPTN, ORM1, ORMDL2, OS9, OSBP2, OSBPL10, OSBPL2, OSBPL3, OSGIN1, OSMR, OSR2, OSTF1, OXTR, P2RY6, P3H2, P4HA2, P4HB, P4HTM, PACS2, PACSIN2, PADI1, PADI3, PADI4, PAK4, PALLD, PAM, PAPSS2, PAQR4, PARP12, PARVA, PARVB, PATJ, PAX8, PBLD, PCBD1, PCDH1, PCK1, PCLO, PCNX2, PCSK5, PCYOX1, PCYT1A, PCYT2, PDCD4, PDCD6, PDE1C, PDE4DIP, PDGFB, PDIA4, PDIA5, PDLIM1, PDLIM2, PDP1, PDPK1, PDX1, PDXK, PDZK1IP1, PEA15, PEDS1-UBE2V1, PEPD, PERP, PEX11A, PGAM2, PGAP3, PGAP6, PGLS, PGPEP1, PHACTR2, PHF11, PHKG2, PHLDA1, PHLDA2, PHLDA3, PHOX2A, PHYH, PI3, PI4K2A, PICK1, PIEZO2, PIGB, PIGQ, PIGT, PIGV, PIK3CB, PIK3IP1, PINK1, PIP4K2C, PIR, PITX1, PKM, PKP3, PLA1A, PLA2G10, PLA2G15, PLAAT2, PLAAT3, PLAAT4, PLAU, PLAUR, PLBD1, PLCD1, PLCL1, PLD1, PLEC, PLEK2, PLEKHA6, PLEKHB1, PLEKHB2, PLEKHF1, PLEKHG6, PLEKHM1, PLIN3, PLK2, PLOD1, PLOD2, PLOD3, PLP2, PLPP2, PLPPR2, PLS3, PLSCR1, PLSCR3, PLSCR4, PLXDC1, PLXNA1, PLXNA2, PLXNB1, PLXNB2, PLXNB3, PLXND1, PMM2, PMP2, PMP22, PNPO, POF1B, POFUT1, POFUT2, POLD4, POLR2L, PON2, PON3, POP4, POPDC3, POR, PPARD, PPARG, PPARGC1A, PPDPF, PPFIBP1, PPFIBP2, PPIB, PPIC, PPL, PPM1H, PPM1J, PPP1R12B, PPP1R13B, PPP1R13L, PPP1R14D, PPP1R26, PPP1R3D, PPP1R7, PPP2R3A, PPP2R5B, PRB1, PREB, PRELP, PRIM2, PRKACA, PRKAG2, PRKCA, PRKCD, PRKCI, PRKCZ, PRLR, PRR14, PRR15L, PRR16, PRR5, PRRG2, PRRG4, PRSS12, PRSS16, PRSS22, PRSS23, PRSS8, PSAP, PSCA, PSEN2, PSG1, PSG2, PSG3, PSG4, PSG5, PSG6, PSG7, PSG9, PSMB10, PSMB3, PSMB8, PSMB9, PSMD2, PSMD3, PSMD5, PSME1, PSME2, PSORS1C1, PTGES, PTGFR, PTGS2, PTK6, PTP4A1, PTPA, PTPN1, PTPN21, PTPN3, PTPN6, PTPRB, PTPRH, PTPRM, PTPRO, PTPRR, PVR, PXDC1, PXMP4, PXN, PYCARD, PYCR3, PYGB, PYGL, QPCT, QSOX1, RAB11FIP1, RAB11FIP5, RAB14, RAB17, RAB1A, RAB1B, RAB22A, RAB25, RAB26, RAB27A, RAB2A, RAB31, RAB32, RAB36, RAB40B, RAB4B, RAB5B, RAB5C, RAB5IF, RAB6A, RAB7A, RABGEF1, RAC1, RAI14, RALA, RALGAPB, RANBP10, RANBP17, RANGAP1, RAP2B, RAPGEF3, RARA, RARB, RARG, RARRES1, RASAL2, RASIP1, RASSF7, RBCK1, RBKS, RBL2, RBM47, RBMS2, RBMY1A1, RBPMS, RCAN1, RDH11, REEP5, RELN, REM1, REPS2, RER1, RETREG2, RETREG3, RETSAT, RFC5, RGL2, RGS20, RGS3, RGS4, RHBDF1, RHBDF2, RHOD, RHOF, RIN1, RIN2, RIPK1, RIPOR1, RNASE1, RNASE4, RND3, RNF10, RNF103, RNF13, RNF14, RNF19A, RNF19B, RNF31, RNF43, RNH1, RNPEP, ROGDI, ROPN1, RPL10, RPN1, RPN2, RPS27L, RPS6KA2, RPS6KA3, RPS6KA4, RRAS, RRBP1, RTL10, RTN2, RTN4, RTP4, RUNDC3B, RUSF1, RXRA, RXRG, S100A10, S100A11, S100A12, S100A13, S100A14, S100A2, S100A6, S100A8, S100A9, S100P, SAA4, SAMD4A, SAMD9, SAMHD1, SAP30L, SAR1B, SARM1, SAT1, SBF1, SBNO2, SCARB1, SCD, SCEL, SCGB1D2, SCHIP1, SCN1B, SCN5A, SCN9A, SCNN1A, SCRIB, SCUBE2, SDC1, SDC3, SDC4, SDF2, SDF2L1, SDF4, SDHA, SEC11A, SEC16A, SEC24A, SEC24C, SEC24D, SEC31A, SEC61A1, SECTM1, SELENOW, SEMA3A, SEMA3B, SEMA3C, SEMA3F, SEMA4F, SEMA4G, SEMA5A, SEPTIN8, SERINC3, SERPINA1, SERPINB1, SERPINB5, SERPINB8, SEZ6L2, SFN, SFTPC, SFXN3, SGCA, SGCD, SGCE, SGK2, SGK3, SGMS1, SGSH, SH2D3A, SH2D4A, SH3BP2, SH3TC2, SHARPIN, SHB, SHMT1, SIAH1, SIL1, SIPA1L3, SIRT2, SIRT7, SKAP2, SKIC2, SKP1, SLAMF7, SLC10A3, SLC12A2, SLC12A4, SLC12A8, SLC15A1, SLC16A3, SLC16A4, SLC16A5, SLC17A5, SLC22A1, SLC22A4, SLC22A5, SLC24A1, SLC25A1, SLC25A10, SLC25A13, SLC25A16, SLC25A44, SLC26A1, SLC26A3, SLC27A3, SLC2A10, SLC2A11, SLC2A4RG, SLC2A8, SLC2A9, SLC30A1, SLC31A1, SLC31A2, SLC33A1, SLC35A2, SLC35C1, SLC35D2, SLC35F6, SLC36A1, SLC38A10, SLC38A12, SLC38A7, SLC39A4, SLC39A7, SLC44A4, SLC45A2, SLC48A1, SLC50A1, SLC52A2, SLC5A1, SLC5A2, SLC61A1, SLC67A1, SLC6A2, SLC6A20, SLC6A6, SLC6A8, SLC7A11, SLC7A6, SLC7A9, SLC8B1, SLC9A1, SLC9A2, SLC9A5, SLCO1B3, SLIT3, SLK, SLPI, SLURP1, SMAD3, SMAGP, SMURF1, SMURF2, SNAI2, SNAP29, SNAPC5, SNCA, SNCG, SNED1, SNPH, SNTB1, SNTB2, SNX11, SNX24, SNX7, SOCS3, SOD2, SORBS3, SORT1, SOWAHC, SOX10, SOX13, SOX15, SP100, SP140L, SPAG1, SPAG4, SPAG9, SPATA2, SPATA20, SPATA2L, SPATS2L, SPCS3, SPDEF, SPINK1, SPINT1, SPINT2, SPOCK2, SPP1, SPR, SPRR1A, SPRR1B, SPRR2D, SPSB1, SPTAN1, SPTBN1, SPTBN5, SPTSSA, SQOR, SQSTM1, SRC, SRCAP, SREBF1, SRGAP3, SRGN, SRI, SRPK3, SRPRA, SRPRB, SRPX, SSH1, SSH3, SSR4, ST14, ST3GAL1, ST3GAL4, ST3GAL6, ST6GALNAC2, ST7, ST8SIA1, STAP2, STARD3, STARD5, STAT1, STAT3, STAT4, STBD1, STC2, STEAP3, STEAP4, STIM1, STK11, STK3, STN1, STOML1, STUB1, STX16, STX3, STX4, STXBP1, STYK1, STYXL1, SUCLG1, SUCLG2, SULT1C2, SULT1C4, SULT2B1, SUOX, SURF1, SYBU, SYCP2, SYNC, SYNGR2, SYNJ2, SYNM, SYT17, TACC1, TACC2, TACO1, TACSTD2, TADA3, TAF10, TAF13, TAGLN2, TALDO1, TAOK2, TAP1, TAP2, TAPBP, TAPBPL, TAX1BP1, TAX1BP3, TBC1D10B, TBC1D12, TBC1D2, TBC1D3F, TBC1D8B, TBC1D9B, TBX2, TCAF1, TCEAL1, TCF21, TCIRG1, TCN1, TCN2, TCTA, TCTN1, TDRD7, TEAD1, TEX11, TEX2, TEX261, TEX264, TFAP2A, TFAP2C, TFPI, TFPI2, TGFA, TGFB1I1, TGFB2, TGFBI, TGFBR2, TGM1, TGM2, TGM5, TGOLN2, TH, THAP7, THBS1, THBS3, THEM6, THEMIS2, THNSL2, THRA, THRB, THSD7A, TICAM2, TIMP2, TINAGL1, TJP1, TJP2, TJP3, TK1, TK2, TLE1, TLR2, TLX2, TM4SF1, TM9SF1, TM9SF3, TMBIM1, TMBIM6, TMC5, TMCC1, TMED10, TMED2, TMED3, TMED7, TMED9, TMEM106B, TMEM106C, TMEM127, TMEM134, TMEM140, TMEM144, TMEM14A, TMEM165, TMEM176B, TMEM184B, TMEM187, TMEM208, TMEM214, TMEM248, TMEM40, TMEM43, TMEM51, TMEM53, TMEM62, TMEM63A, TMEM8B, TMEM9B, TMF1, TMOD1, TMOD3, TMPRSS15, TMPRSS2, TMPRSS5, TMSB10, TMUB2, TNFAIP1, TNFRSF11B, TNFRSF12A, TNFRSF1A, TNFRSF1B, TNFSF10, TNFSF13, TNFSF14, TNIK, TNIP1, TNIP3, TNK1, TNK2, TNNC1, TNNI2, TNS2, TNS3, TNS4, TOB1, TOB2, TOLLIP, TOM1, TOR4A, TOX4, TP53I11, TP53I3, TPCN1, TPD52L1, TPD52L2, TPK1, TPM1, TPM4, TPMT, TPP1, TPRA1, TRADD, TRAF1, TRAF3IP2, TRAFD1, TRAM2, TRAPPC12, TREX1, TRIM14, TRIM16, TRIM26, TRIM27, TRIM29, TRIO, TRIOBP, TRIP11, TRPC1, TRPS1, TSC22D2, TSEN34, TSKS, TSKU, TSPAN1, TSPAN15, TSPO, TSPY1, TSPYL1, TSR3, TST, TTC12, TTC38, TTC39A, TTLL5, TUBA1C, TUBB3, TUBB4B, TUBG1, TUFT1, TVP23B, TWSG1, TXN, TXNDC15, TXNRD1, TXNRD2, TXNRD3, TYR, TYRP1, UBE2D1, UBE2H, UBE2V1, UBE2Z, UBE3B, UBE3C, UBL3, UBTD1, UBXN4, UEVLD, UFD1, UGCG, UGDH, UGGT2, UGT1A1, UGT1A3, UGT1A6, UGT1A9, UNC50, UNC93B1, UPF1, UPK2, UPK3B, UPP1, UQCR11, UQCRQ, URGCP, USB1, USP36, UXS1, VAC14, VAMP3, VAMP5, VAMP8, VAPB, VASP, VAT1, VAV3, VCY, VDR, VEGFC, VEGFD, VGF, VGLL1, VIP, VMP1, VOPP1, VPS13D, VPS37B, VPS37C, VPS4A, VPS9D1, VRK3, VSIG10, VSNL1, VWA1, WASL, WDR1, WDR55, WFDC2, WFS1, WHR1, WIPF2, WIPI1, WNT2B, WNT5B, WNT6, WNT7B, WSB2, WWC1, WWP1, WWP2, WWTR1, XAF1, XPNPEP3, YAP1, YIF1A, YIPF2, YIPF6, YWHAB, YWHAZ, ZBED2, ZBTB20, ZBTB43, ZC2HC1A, ZC3H12A, ZC3HAV1, ZCCHC14, ZDHHC14, ZDHHC7, ZER1, ZFHX3, ZFP36, ZFP36L1, ZFP36L2, ZFYVE26, ZHX3, ZMIZ2, ZNF165, ZNF185, ZNF365, ZNF688, ZNHIT1, ZSCAN31, ZSWIM8, ZYX

Column: srep23932-s5.xls-Sheet1-Unnamed_1
Caption: Supplementary Table S4
Genes (490): AAMP, AATF, ABCC1, ABL1, ACLY, ACTG1, ACVR1, ADAR, ADARB1, AGPAT3, AHR, AKAP11, AKAP13, AKT1, AKT2, AKT3, ALDH1B1, ANKFY1, ANKRD11, ARCN1, ARHGAP1, ARHGAP12, ARID3B, ARID4B, ARL1, ARL6IP1, ARPC2, ARRB2, ASB6, ASF1A, ASF1B, ATAD3A, ATMIN, ATN1, ATP5F1A, ATP5MC2, ATP6V1C1, BAHD1, BCL2, BCL2L1, BID, BIN3, BIRC5, BLCAP, BNIP2, BRWD1, BTBD3, BTG3, CALD1, CALR, CAPZB, CARMIL1, CASP2, CBFB, CBS, CCAR2, CCT4, CCT6A, CD164, CD2AP, CDC37L1, CDC5L, CDK19, CDK5RAP2, CDKN1A, CENPU, CHD1, CHD4, CKAP5, CLIC4, CLIP1, CNOT1, CNOT4, CNOT6, CNOT9, COPB1, COX10, COX6B1, CPPED1, CRY2, CSE1L, CSF1, CSNK1E, CSNK1G1, CSTF2, CTNNBL1, CYFIP2, DBN1, DCAF8, DCTN2, DCTN4, DCTN5, DDB1, DDT, DDX23, DDX3X, DDX5, DDX6, DHRS4, DHX30, DHX9, DICER1, DNAAF5, DNAJA3, DNMT1, DSTYK, DUSP8, DYNC1H1, DYRK1B, DZIP3, E2F1, E2F3, EDF1, EEF1B2, EEF1D, EGLN3, EGR2, EIF3C, EIF4B, EIF4H, ENO1, EP300, EPHA4, ERAL1, ESD, ESPL1, ESS2, ETS2, EWSR1, EZH1, EZR, F3, FAF2, FASN, FBN2, FBXL5, FBXO28, FDFT1, FHOD1, FKBP4, FLNA, FOXJ3, FOXM1, FPGS, FSTL1, FXR1, FYCO1, FZD5, GAB1, GAPDH, GARRE1, GAS1, GCN1, GFOD1, GFPT2, GJA3, GLE1, GLUL, GNA12, GNB5, GOLIM4, GPATCH2, GPATCH8, GPI, GRAMD4, GRB10, GSK3A, H2AC13, H2AC18, H3C4, HABP4, HARS1, HBS1L, HCCS, HCFC1, HDAC2, HEG1, HELZ, HHEX, HIF1AN, HIPK2, HIVEP2, HMGB1, HNRNPAB, HNRNPH1, HNRNPR, HNRNPU, HNRNPUL1, HOXA10, HOXA5, HOXC8, HOXD13, HRAS, HSP90AB1, HSP90B1, HSPA1B, HSPA8, HUWE1, ICMT, IER3IP1, IFI30, IKZF2, IKZF4, ILF2, ILF3, IRAK1, ITSN2, JARID2, JCAD, JUN, KBTBD2, KCTD2, KCTD20, KHSRP, KIF1A, KIF1C, KIF22, KIT, KLF9, KLHDC3, KLHL21, KLHL28, KMT5B, KNTC1, KPNB1, LBR, LDLR, LEPROTL1, LGI2, LIG1, LIG3, LIMA1, LPGAT1, LRIG1, LRP8, LRRC41, LRRFIP1, LTBP3, M6PR, MAD1L1, MAN1A2, MAN1C1, MAN2A1, MAP7, MAPRE3, MATR3, MBNL1, MBTD1, MFSD6, MGMT, MGRN1, MICAL1, MID1, MID1IP1, MKRN2, MLX, MMP16, MPHOSPH9, MREG, MTMR4, MTMR9, MYBL2, MYBPC1, MYH9, NACA, NAT10, NCOR2, NDEL1, NECAP2, NFIB, NFIX, NFKB1, NGRN, NIBAN1, NID2, NIN, NOC2L, NOMO3, NONO, NOTCH2, NPM1, NR2F1, NR3C1, NRDC, NSD1, NSFL1C, NUCKS1, NUDCD3, NUP214, NUP98, OBSL1, OGDHL, OSBPL8, OTUD4, P3H3, PABPC1, PABPC3, PALS1, PAPOLA, PARP1, PBX1, PBX2, PBXIP1, PDE3B, PDGFB, PDHA1, PDHX, PDS5A, PEX6, PFKL, PGAM1, PGRMC1, PHF3, PHKA2, PIGB, PIK3C3, PITX1, PLA2G4A, PLEKHO1, PLOD1, PLSCR3, POGK, POGZ, POLD3, POLR1G, POLR2E, POLR3D, POMT2, PPARG, PPP1R9A, PPP4C, PPP4R1, PQBP1, PRKAA1, PRNP, PRPF6, PRUNE2, PSAP, PSD3, PSKH1, PSMD1, PSMD8, PSMD9, PTER, PTMA, PTP4A1, PTPN11, PTPN4, PTPRG, PTPRK, RAB1B, RAB5A, RAB5B, RAB5C, RAN, RAP1GAP2, RAP2C, RAPGEF2, RASSF1, RASSF8, RAVER2, RB1, RBBP6, RBM7, RCC1, RDH11, RFC2, RGS12, RHOA, RNF10, RNF41, RNPS1, RPA2, RPL15, RPL18, RPL18A, RPL36AL, RPL8, RPLP0, RPS14, RPS16, RPS9, RRP1, RUNX3, SAR1A, SATB2, SBF1, SCAMP2, SCAMP3, SCD, SCYL3, SDC1, SEC23B, SEC23IP, SECISBP2, SECISBP2L, SEL1L3, SERINC1, SERINC3, SGMS1, SH3BP5, SH3PXD2A, SIGIRR, SIPA1L3, SKI, SLC10A3, SLC2A1, SLC35D1, SLC5A3, SMAD4, SMC1A, SMCHD1, SMG5, SMS, SMYD2, SNRNP200, SNRPD2, SON, SP1, SPAG5, SPART, SPATA2, SPHK2, SRCAP, SSR2, STAG1, STK11, SUPT5H, SYBU, TACC3, TAF10, TAX1BP1, TBC1D10B, TCF20, TCF4, TES, TGFBR2, TGIF2, THOP1, TKT, TMEM109, TMEM127, TMEM168, TMEM50A, TMEM59, TMEM9B, TNPO3, TOLLIP, TOM1L2, TOX3, TRAF6, TRAP1, TRIM2, TRIM28, TRIP10, TRIP12, TRIP6, TRPC3, TSG101, TTC3, TXN, UBE2N, UBE2S, UQCRQ, USP15, UVRAG, UXT, VAV3, VCL, VEGFA, VLDLR, WASHC2C, WDR33, WDR62, WEE1, WNK1, XPO4, YBX1, YIPF5, YWHAE, ZCCHC14, ZEB1, ZNF146, ZNF202, ZNF217, ZNF264, ZNF276, ZNF318, ZNHIT6, ZWINT
